Paper: PMC11988610
Gene lists read by software from the paper's tables and supplementary files (Rummagene). Names were converted to human gene symbols, whatever the organism studied; row order is not kept.

Column: ijms-26-02880.nxml-Table_2-Gene
Genes (10): BMP15, CPT1B, GAPDH, HPRT1, HSF1, IGFBP2, PFKP, PTX3, RPL15, STAT3

Column: ijms-26-02880.nxml-Table_3-Gene
Genes (12): CASP3, CAT, CDX2, DNMT1, GATA2, HDAC1, HMBS, POU5F1, SF3A1, SLC2A1, SOD1, SOX2
